Paper: PMC11882776 (part 10 of 14)
Source: Rummagene, which extracts columns of genes from supplementary tables. Genes are given as human symbols even where the study used another organism, and not in the table's order.

Column: 41598_2025_89760_MOESM4_ESM.xlsx-CD8_Tprolif-gene
Genes (2222): ILF3 INCENP PPP1R12A IKZF4 EDC4 CHAF1B PELO YEATS4 MPDU1 FANCI HIRIP3 ILF2 CTSB TUBG1 NABP2 SNRNP25 SMCHD1 CD82 TEX30 APOBR IAH1 CSGALNACT1 NCBP3 NCOR2 ADCY3 CD68 DCP2 MAPRE2 PPP1R35 NECTIN4 PIK3CD SLC75A1 EIF2AK2 CERS2 GBP1 CNOT12 TATDN2 GZMK WNK1 LSM2 AIP SLA KRT5 SLC4A2 MAP3K6 MRE11 FAM162A SLC71A2 FADD EEIG2 SZRD1 IFI27L2 IDH2 ARPC5 SAT1 RORA CCNB1 TBX21 SGMS1 ANAPC11 ST14 PIF1 KIF13A STIL RBL2 BLOC1S1 ZDHHC12 GSDMB RHOB SRSF4 TSPOAP1 ARPC4 MCMBP CTSW NECTIN2 NUDT5 VAMP1 IFI35 MSH5 ITGB5 FAM76B NDUFC2 FTL ARHGEF39 SRSF2 GNLY SEC22C FAM111A ESYT1 SNRPA ITM2C AKAP11 SLC25A5 LY6E CXCL16 PTPN6 NCAPH2 ORC6 GGNBP2 AHNAK ETS1 GTSE1 CD8A H2AZ1 CDK9 MCRS1 H1-10 PTPRJ CLSTN3 PCLAF FOS EIF4G2 C2orf69 ORAI1 BUB1 NOTCH3 SELPLG TEDC1 CAMK4 LAYN DIAPH1 CIAO2A CDYL2 CRACR2A ATP6V0E2 INO80E SERPING1 GM2A HIPK1 CST7 ARHGEF1 MAZ LPIN2 DDX60 GBP5 POLR2D NEMP2 GPR171 LRP8 RRM2 HMGN4 MIS18BP1 TUBA1C LMNB2 KRT16 PITPNM1 HADH PWWP2B HTRA2 SLBP IL2RG KIF15 PRF1 BABAM1 SHTN1 CAB39 METTL4 IKZF1 JADE1 TRAF2 MYO1D PDE8A EEIG1 SLX4 SHKBP1 ZNF75A SORBS3 NDST1 SHFL NUP37 SGK1 PDE7A TIPRL SRRT RAVER1 NUPR1 SAP130 SFN TPX2 CORO1A YAF2 PLXNB2 TRIM37 CD99 MBD3 CCDC141 BAZ1B INF2 SUN2 SMPD4 NAB1 SLA2 CD2 LRP1 PABPC1L KRT15 NUP85 RECQL SLC7A5 SLC25A13 KAT2B TCF19 GIMAP2 ERH ASPH MELK UBASH3A PPIA ENTPD1 SPINDOC PXMP2 RAD51D P2RY10 WIPF1 NDUFAF3 CEP350 FHOD1 SURF4 IKZF3 MAPRE1 G2E3 TOM1 COMMD4 RETREG2 PSMB8 FLNB EPHX1 NUP205 LFNG HDGF CHMP4A CLUH PHLDA1 VAV1 GNB1 CYB561D2 NIBAN2 PPP1R12C CMTM3 TGFBI DCAF12 HPRT1 DDB2 CD7 SLFN5 ERCC6L DYRK1A TNFRSF10B PLXDC2 H4C11 PLBD2 BRD8 TANK RIC8A RBM38 IKZF2 APOE CCND2 TOP3A RNF4 BCL2L2 DIS3L XPO1 NDFIP2 CWC15 NAV1 N4BP1 AGFG1 NNT ODF2 FMNL2 CYTIP CDC42BPB MICAL2 DCAF11 ESPL1 MAPK1 ANKRD44 PLD3 DRAP1 ACAT2 DCAF7 DENND1C CD3G DEK UBL7 SKA1 SLC25A25 OSBPL8 PSMB10 RAB33A PRKCQ TROAP H2AC8 NCAPH PLAAT4 MARCKS EVL PFKFB3 LSR MACROH2A1 SLFN11 ALOX5 LNPK SET SFMBT2 DTL TOX HINT2 DHFR PMF1 MS4A6A NFATC2 NCOR1 TRIP10 PRR14 FCHO1 FCHO2 RAB11B DBF4 HCST FSCN1 BRI3 DUT ABCA2 LGMN SEMA4C CA2 PTPRF TRIB2 PARP1 CDK5RAP2 ZBTB32 RCC2 DOCK5 ABHD3 JAK3 REC8 NDOR1 SYNRG SAC3D1 CDCA4 USB1 PGP THRAP3 LRCH4 QKI TRAF3IP3 GID8 GZMH CDK6 PTPRK PPP2R3B CHAMP1 IL2RA SELENOP PFN1 BANF1 RNPEPL1 SCCPDH SYTL3 RASA2 DOT1L ZC3H4 ATP8B3 CCND3 DCTN3 ITGA4 RPIA DHX15 KIF22 CEP135 MASTL GINS4 CLDND2 SIT1 APOL6 MND1 SPOCK2 NUCKS1 CDS2 FAT1 MYO1G CEP78 SRP9 BCAS4 MCM4 CLDN1 DAPK2 USP11 MYC MSN MAN1C1 ZNF367 SNX17 PPWD1 TMC6 TRANK1 TNFRSF21 FLNA VAT1 BRD2 LRRFIP1 DARS2 RFX7 MTHFD2 PCBP1 PARPBP ZBTB2 ACAA2 BRIP1 CDK1 UBE2R2 KPNB1 PIDD1 C21orf91 NDUFA2 PTPRA RCSD1 CTSC TIMP2 TMPO DIAPH3 CSGALNACT2 SFXN1 TPM2 ARAP2 PREP JPT1 SOD2 LIX1L SLC25A40 KLF13 ABCB8 OAS2 NEDD1 PRKACB AHI1 TSC22D4 NEK6 TBC1D31 EPHA2 LDLRAD4 ELOVL5 NAT14 RTEL1 ZNF644 APBB1IP RAP2B STK24 DOCK11 NUP93 UNK KCNA3 KIF21B B2M ADD3 CD24 ZDHHC20 SFMBT1 UBASH3B AKT1 FBXO43 VCAM1 RMI1 NOTCH1 CDC25B HSPB1 PPM1G EPAS1 MACF1 TBC1D9B SWAP70 CHRAC1 TDP1 NFKBIZ MTF2 HCFC1 CLEC7A UHRF1 UBE2T POLE H4C3 RBM10 ITPKC YWHAQ IL1RN SNTB2 SMARCAD1 FEN1 CCDC14 GTF2A1 CKAP2 CD3E GABPB1 MGST2 TSPAN14 TNPO2 PNRC2 SCAF4 NUCB2 FANCM GSDMD ARHGAP11B RHOF NAA38 NFIC LYST HROB TBC1D2B GET3 SS18L2 SPC25 RGS12 ATP2A3 CCR5 TRIM8 RXRA RBM15 MAD2L2 SERINC2 CPNE1 TRIP6 RAB8A PLCXD2 GAA CEP72 TAOK2 SIGIRR SOX4 ACTG1 RINL ELP6 MYEF2 PPP4C RAB31 ECT2 PPP1R7 MIER1 EIF2AK3 DUSP3 KNSTRN OGT MZT1 LSP1 POGLUT3 PABIR3 ANP32A SNRPG SACS SEMA3F TNIP3 TASOR CANT1 CENPF PIN1 IL9R KCTD3 EGFR CORO1B CEP97 CLN8 WWOX CENPX UBE2E2 CNPPD1 ARHGAP30 CDK4 CYB5B SLF2 GAS6 CHST11 NELFB CDKN3 KRT17 ARHGEF6 H1-3 WLS STAT5B PABIR2 POLR2B CARHSP1 USP37 OIP5 IFNGR2 FRYL ATAD2 FLT3LG ITGA1 SAMD9 STAG1 MPZL1 ARL3 NFE2L2 OAS3 TRIP13 TSPAN17 CD14 HERC6 BCL2L11 MCRIP1 CDKN1B GFI1 HTATSF1 STRN EXO1 ADAR FKBP5 ITGB4 PMAIP1 PSME1 DHX34 ARHGAP11A KBTBD2 DNPH1 GRK2 CTLA4 RNASEH2C PEA15 ID2 SHISA5 ARHGAP19 LPXN ZNF672 CDC7 KIF5B TRNAU1AP TSR3 NRBP2 UBALD2 OXCT1 CBX3 CSF2RB PLXND1 KDM5A WHRN DTHD1 CREBZF RIOX2 LMNA HNRNPA0 SYNE2 SLC35D2 TIGIT KIAA0513 PRR5L EXOSC6 TIPIN RNF157 KIF24 ZFP36L2 NLRC5 GOLIM4 CCL5 KIF11 WDR1 CTDSPL2 VBP1 RNPS1 DGKZ HDAC7 CDC25C RASAL3 HTT FAT2 MTA2 MKI67 ST3GAL3 ASF1B P2RX5 FAF1 IMMT JUNB NCAPD2 KDM6B ANXA6 RAPGEF1 IL18BP CNNM3 TPGS2 RASSF1 LZTS2 HERPUD2 ATP5MG MCM2 ITPK1 ACD AURKA SOCS3 FUT8 BARD1 RGS1 PIP4K2A POLR3K FAM78A ADM CD52 DYNLL2 GUSB ICOS CEP128 KRAS PDLIM5 FN3KRP SRGAP3 MUS81 CDC42SE2 PPARD PAXX ALDH2 C2CD5 JAK1 CMC2 CBX7 ELAVL1 SNX20 MFSD6 PHTF2 CEP44 CNN2 STIM1 CNN3 NAA40 PTPN12 ANP32B ITM2A FHIP2A WDR82 PCIF1 ZWINT FYN AKNA ASXL2 PSMB2 VDAC3 SPC24 MYBBP1A DOCK2 MAFB SH2D3C GRAP2 CD38 KRT6A PAG1 SOCS6 LRBA MDM2 FBXO7 FAM184A C1QB C16orf54 PRRC2A CLIC5 CD69 GBP2 CSNK1G2 HAVCR2 KIF18B CENPE DUSP4 ADSS2 TNIP2 EMP3 KIF13B STK39 DIDO1 UBXN4 IRAG2 HPS3 TWF2 PMM1 S100PBP HNRNPL DLGAP4 CLSPN AGRN ZC3H12C KIF23 LPIN1 PHF2 PDXK C1QA CD70 MXD3 MYL12A SH3KBP1 SLC4A7 ADAM9 KPNA3 TYMP C2CD3 ZYX POT1 CDKN2C HDAC1 PHTF1 RAD21 STAG2 PPFIBP1 DDX11 STX7 STX2 DOK2 HASPIN MAPK9 TMEM209 SHMT1 PROSER3 CTDSP1 EXT1 MTUS1 CENPL RAD51AP1 EIF4E PLXNA1 SLC25A20 TFDP1 STOML2 TAF5 AFG2A EGR1 DPAGT1 MTCL2 TP73 RAD51C CABLES2 NDC1 KMT2B RERE PPP1R16B TNFSF13 RAD54L RAC2 WDR62 GNAQ GNB4 FZR1 LAG3 HBS1L PTPRC TNFRSF18 NEDD4L APOBEC3D RUNX2 PLP2 RNASEH2B HES4 SNRNP40 NFYB RFFL BLMH FIGNL1 PET100 LBR GRINA MMS22L FOSL2 PSIP1 SIRAL2 NUMA1 HMMR FUBP1 P4HA2 PLEKHG2 H1-0 MCM7 RCC1 KLRC4 ATAD5 IFITM3 RAB1B CDCA3 XRCC5 PSMG2 SERPINB5 ARHGAP9 CKS2 ALYREF ERI2 NRM CXCL13 IFI16 CDAN1 PLD2 TTF2 ZFP91 SELL YPEL1 DZIP3 GEM ICAM3 TANC2 ST8SIA1 STK26 ZC3HAV1 CALM2 GNAI2 ALS2CL STING1 SMAP2 ATXN1 C9orf40 IPO9 STAT6 CMTM7 SPIN4 TENT4A ARL4C PI4K2B NUDT1 GLRX5 ATP5IF1 ADGRG1 HAUS8 IRF2 UCP2 ACTN1 PAF1 SCLT1 MSC IL18RAP PSMC3 H2AC15 DVL1 ZFAND2B FERMT3 ELMO2 CXCR3 H1-4 SP140 STAT4 CDCA7 RAB8B GALNT1 SLCO3A1 RBX1 KHDRBS1 RBM17 LAT BATF SARDH KIFC2 PRIM2 ITGB7 COG4 CYREN HNRNPR SP3 SLC38A1 RHEB POLE2 TMEM258 TMX1 DLG3 ZGRF1 NONO DDIAS ITPKB PKN1 LRRC45 NSMCE4A PPP2R5D PRKCH NELL2 TMEM106C ZFYVE28 IL10RB SLC25A37 TACC1 PBK HACL2 RASGRP1 CCDC150 FANCA H2BC15 ZBTB1 SMC3 BAK1 CFL1 SP4 EIF2AK1 PHF19 UBR7 ABCB10 DOCK8 HNRNPA2B1 COPS3 CSF1 ASXL1 ACYP1 ASAH1 S100A4 ARPC5L YBX3 SACM1L HSPA14 PPP5C DDX39A MED14 F2R GNB2 S100A13 USP18 H2BC9 LIN52 ST8SIA4 MYH9 NFATC2IP MYO1E CSTA BTN3A3 CRIP1 LMNB1 GPR25 DNAJC8 MUC1 FMNL1 LYZ SF3B3 MMP14 SUV39H1 ZNF532 NHSL3 STK10 GMFG LAMB3 ERC1 TNFRSF1B KIF2A E2F3 REEP4 CREG1 C9orf78 FBXW2 RAD51 NSMCE1 TLN1 PTK2 ALOX5AP PUF60 ASH2L IFNAR2 PDS5B ICMT FNBP1 TNK2 NDRG1 OGA MXI1 NFYC SNRPB AP1M1 CASP4 PLOD1 SBF1 ACTL6A ARHGAP25 DLGAP5 CTCF NUTF2 CBFB HNRNPUL2 SEMA4D SMC1A PKMYT1 SASH3 PLEKHF1 STX3 TUBGCP3 PPIL3 MGME1 ITGAL HS6ST1 IFI27L1 SMARCD2 POC1A MYB POLR3GL SLC12A7 GRK6 HMGXB4 RANBP3 EMP2 TESC EXOSC8 MX1 PLOD3 SP100 ARHGDIA MYOF GYG1 RNF167 PRPSAP1 KIF20B UBE4A H1-5 WAPL CDR2 PPP1CA ZNF101 BCL11B SH3BGRL3 HNRNPA3 KMT5C UBA2 WEE1 ATP8A1 CHCHD2 GUCD1 HS3ST3B1 CDKN1A ITGB1BP1 ROCK1 RANBP9 ARF6 OSBPL3 SMARCA2 TMUB1 OGG1 CD40 PHIP DST CAPZA1 NR2C2 SRPK1 S100A9 CD200R1 RBL1 LDHB TTC31 RC3H2 SUPT16H RGS10 ZNF738 FANCG EIF4E3 PRIM1 PLEKHJ1 TTL UBE2I ARF5 CCNB2 NEDD9 CASP8 CBX5 FIP1L1 BUB3 PCM1 SRC CD276 NCKAP1 FOXRED1 EVI2B NF2 TTC39C TMEM107 ZNF385A CD247 BASP1 MAP4K1 GSN TRIM28 CEP55 CDC27 TMEM200A MPHOSPH9 TPR CALHM2 CENPP POLH CD8B2 MCM10 ZNF831 HSPG2 HNRNPD ARHGAP45 CTSL S100A8 FUT7 PAXIP1 CLDN7 SYT11 S1PR4 GPRIN3 PERP FYB1 SOD1 DCAF15 CEP192 DSN1 TRIOBP NACC1 DEF6 POLA1 PPP1R18 BCL2 DHRS3 DPP3 SNRNP200 RNF130 GCNT1 MAP3K14 PARP8 CDK19 DNMT1 CYFIP2 LRRC20 LRRK1 SPAG5 LRR1 NRDC CCDC7 PER1 SLC43A1 CASP3 ADSL SP2 DNAJC9 MSI2 NDUFB3 PA2G4 KCTD9 ITGAV CDKN2D LYN WRAP53 CD226 COXFA4 CEP43 ARRB2 PATJ KLF12 GATA3 LIME1 KIAA1217 THOC6 DESI2 ETFB SIRPG NDC80 KCTD12 CEP57 GSTCD MIS18A GIMAP4 MAD2L1 JUP AURKB LSM14A BORA PMVK GIT2 NAP1L4 PHF5A LCP2 ENO2 SEPTIN1 CKS1B PPP3R1 CERS5 INPP5F SERPINB13 FTH1 PRDM1 IL27RA ADRM1 HAUS3 MPC1 ZCRB1 MSH2 LAD1 HAUS4 HUWE1 CDC25A PASK ANLN WDR54 POLR2L CLIC1 FAM234A PDS5A ZMAT2 CARMIL2 TMEM71 SLC27A2 WDR90 POP4 CCDC102A TRAT1 ACSL5 SLAMF6 BAX CELF2 NUP98 H2BC3 DCPS CD9 ELF1 SREBF1 SLFN12L CHST12 FAM89B TONSL SF3A2 TESPA1 GPSM2 XRCC1 STK11 CIP2A CORO7 MAP2K2 RCAN3 RUNX3 CCDC167 CHTF18 ACAP1 TRAPPC10 PLAU MOB3A CKAP2L GFOD1 RALY NFATC3 RPA1 SKAP1 GEN1 HADHA PLXNB1 DNM2 ADD1 MTHFD1 SUZ12 GLCCI1 SVIL C6orf132 CNTRL GLE1 ASF1A PPP4R3A GBF1 PYHIN1 SH3PXD2B GZMB CDT1 NSD2 LIMD2 UNC93B1 TMPRSS3 MVB12B ORMDL3 RNF26 TRAIP ARHGEF10L ACTB SAPCD1 SIVA1 ARHGAP15 DUSP16 APP C4orf46 FXYD5 LCP1 PBRM1 NUBP2 PSMD13 PRKD2 NCS1 ANXA2 PBX4 CLEC2D IFNGR1 PTPRS IRF4 SH3PXD2A CBL CEP295 GPSM3 PUM2 TRIM59 CKAP5 CLIC4 RMI2 EXOC6B FGD3 HSPA13 SMC4 VEGFA PLCL2 CTTNBP2NL TMSB4X GMPPB ZNF683 SUMF2 IGFBP4 BUD13 TNFRSF9 RRM1 TMED8 HELLS HECTD2 MYO15B TMEM238 RHNO1 TMX4 ADAM15 ACTR3 ATF6B RREB1 ZC3H18 CDCA8 ARHGEF3 TRIO TYMS SMAD7 RABL6 FCER1G CARD11 RANGRF PSRC1 BTG3 RCCD1 AFDN TBC1D1 HAUS5 NUSAP1 SSNA1 KRT19 SDC1 AKAP5 NECTIN1 CCNA2 KLF5 TOP2A TIMELESS VRK3 COPE GINS2 PCMT1 GRN CDCA5 CEP120 MARK2 BRAT1 STK16 DENND2D TBL1XR1 PTBP3 PCED1B SHB THEMIS CHMP1B TNFSF4 PLEKHG3 CENPI WAS COX8A KIF4A ATL2 BICDL1 KDM7A TOX2 LCK ELF3 TNFAIP2 CEP20 RAD18 KRT13 RUVBL2 HSPA8 ITPRIPL1 DTYMK MADD HAT1 STAU2 DUSP1 TRIM29 ARHGDIB TMC8 ICAM1 PYGO2 FBXO5 CD2BP2 FANCD2 ZNF516 MFGE8 OXNAD1 TUBA4A N4BP2 FAM111B SLC43A3 KIF3B MTFR2 PDE3B CEBPD BTBD6 KCTD17 TBCB PSMC3IP INPP5D OPTN KANSL3 IL12RB1 TRIM44 FAM53B TAF8 PPP2R1B GNS VANGL1 ATXN2L OGDH GFER DDX6 CLPTM1L PCNX2 KIF14 RASSF5 NRP1 KATNAL1 SERPINB6 SH2D1A RNF166 ERAP1 SMC2 SLC20A1 CD53 HAGH GNL3 PKP1 SRSF3 HOMER3 CDC6 BTN3A2 MXD4 HNRNPF CDCA2 IL13RA1 MAPK11 NKG7 HJURP DCLRE1C TRIM24 KPNA2 MAFF DSG3 ITK CCP110 STK17B CENPH ORC1 RNF187 SEPTIN7 RHOH CD96 SGO2 NHERF1 CGGBP1 FAM107B SKAP2 KCNAB2 SCARB2 HMOX2 TMEM109 PPM1M RFWD3 RBPJ RFX5 DTX3L TUFT1 CGAS ANP32E EBP SAXO6 SCPEP1 LASP1 PTPN22 ARL6IP1 LMF2 CEP85L ETS2 ITGAX CAPZB CCNE2 NPC2 SIN3A MAL2 ARHGAP33 SDHA CELSR1 SQSTM1 KIF1B TACSTD2 BUB1B TAF15 USP1 RBBP7 CLDND1 AGAP2 MDFIC SLC43A2 CRKL RFC4 SENP1 BRI3BP XRCC6 PREX1 LAMA5 SACK1H PLAUR GAB3 GIPC1 GON7 SPI1 MGAT2 AGO2 ACTN4 CNTROB GIT1 AATF TSPAN5 TLE5 DSC3 ABRACL ACOT7 RHCG C21orf58 FIRRM NRP2 FGD4 KRT14 ECI2 RFC3 FAS UBE2C MAFG ANKRD13D BMAL1 KYNU MCM6 IFNG PPP3CB HENMT1 H2AX GNGT2 RESF1 CCDC134 ABHD10 TADA3 GGH GATAD2B SAPCD2 CCM2 HP1BP3 STMN1 CENPU ALCAM VIM CEP85 KLC2 TYROBP DNAJC1 PTK2B TUBB6 TRAF5 IL6R CHEK2 TBCD STK17A TP63 CD5 PIAS2 TRAPPC4 KIF2C ZNRF1 RIN2 SPTAN1 UBE2A GIMAP6 PPCDC CDC42EP1 EHF SLC1A4 NRF1 ATP2B4 DNA2 OTULIN SCMH1 PRC1 GNG2 IFI30 TPP2 THBD AAK1 TUBB4B IL16 PKM ATP5F1D PRDM8 BLM TOR1AIP1 CASP2 IFT25 PTBP1 XRCC2 ATP5F1E SKA3 IER3 NUP107 SPTBN1 ANAPC5 USP39 BAIAP2 ITGA3 CCSER2 PTGES2 FOXO3 DDB1 PIK3CG ELL2 RRP12 JAG1 KNTC1 TNS4 MYO6 ANXA2R HSPA6 COTL1 RAB35 RAPGEF6 CST3 BIRC5 NEIL3 CTNND1 ZEB1 UBE2D2 KLF4 SYTL2 LBH CNOT11 OASL ERG28 GMEB1 PPP2R5C RAD54B CYFIP1 RFTN1 FASLG MDK PPP6R1 CTNNAL1 GPC1 HK2 CCDC82 CIAO1 PKIA TRAPPC1 BIN2 SMG9 TMEM245 ATP1B1 TRIM26 TTC7A IFI6 ATP10A R3HDM1 PLEKHG5 SGO1 CLASP1 PLK4 LNPEP NUP153 NUP188 SAP30 DGUOK ELOVL1 BAZ2B HCLS1 VPS13A ANKRD28 MEAF6 CTTN KNL1 ACVR1B SPINT2 CCL4 CSTB TRAF1 CHAF1A RBM42 SLF1 BAIAP2L1 NLRC3 ATP23 SAE1 EID1 HES1 UHRF2 FXYD3 GLUL LSM4 CBLB HELZ SLC15A3 KIFC1 ITGA6 KIF18A F11R PDCD1 SCRN1 EOMES OCIAD2 SAMD3 APOBEC3G CLPP MCM3 POLD3 NUP43 EIF4EBP2 EFNA1 SIPA1 FGD2 CIDEB SUMO2 CEP131 GINS1 SAMD1 ABI3 CTDNEP1 CNOT9 S100A14 RHOG PLCB3 PSAP CIT WASHC5 RAB13 SPN SEL1L3 CD84 DNMT3B H1-2 SCAMP2 NUDCD2 CYBC1 COX6A1 SASS6 PCNA TIMP1 CKLF GPR174 FER CALM3 GLMN MZB1 MLH1 WDHD1 POLQ CKAP4 TRRAP LTBR PRR11 GMNN EEF1AKMT2 RABGAP1L EVC DEPDC1 RFC1 LLGL1 CDC20 EXO5 SSRP1 PSPC1 ANXA1 CDC45 BLVRB SLC38A5 BPTF MT2A NDE1 ERRFI1 LRRC8C TMEM160 CCNF RANGAP1 KCTD7 TMEM176B SLC25A46 NR3C1 HACD4 CDKN2B UXT IL2RB OSTF1 CRTAM ATF7IP KHSRP KCNK5 C1QC RBM47 IL20RB PTGFRN PTMS NCBP1 CD6 EPPK1 KLHL22 IQGAP1 SACK1D HMGN1 UBB GYPC APOBEC3F INTS4 COL7A1 C12orf75 LRRC40 KMT5B PARVG DCK DBF4B CCDC34 SF3B2 ADGRE5 KIF5C HDGFL2 TK1 ARPC2 TACC3 CD3D SLC25A11 NUP210 NEK2 FCGRT LIN9 THOP1 ZNF689 RBMX ZDHHC13 CABIN1 CFAP20 PSTPIP1 CEP152 DOCK1 ZNF783 SLC5A3 RNF144B MCM5 EPSTI1 PAQR4 ARPIN ARHGAP4 GIMAP7 PITPNC1 TOPBP1 CEBPB PTPN7 TBC1D9 E2F2 CCNG2 FDXR SEPTIN6 MCM8 TFCP2L1 ARL6IP6 CPOX GABPB2 IL32 ADAM19 ISG20 SYNGR2 ZCCHC3 NCAPD3 DDX23 ARID1A APOBEC3H UBE2V1 CCNDBP1 E2F7 PPP1R15A BRCA2 CCDC88C CCDC69 NCOA1 SH2D2A CENPM CHEK1 ZNF519 EMB INPP4A CENPN ANAPC15 RNF115 CALCOCO2 TUBB BRD7 SLC4A8 EMP1 S100A11 CENPA LIN54 SH3TC1 TMEM50A CENPB TICRR GALM MYBL2 ITGB1 CERK COMMD7 NIN CD27 HACE1 YWHAH E2F1 TMEM63A BACC1 SH3BP1 RIPOR1 ABCD1 CPAP MPST DGCR8 MYO1F ESCO2 MSH6 TUBA1B PDE4D RIN3 DSP CXCR4 TP53I13 MFSD12 SLAMF1 HLTF TBC1D8 E2F8 MICALL2 NDUFB10 TAP1 EVC2 CYBB HAUS6 ID1 RNF19A PIK3R2 CENPK RNF213 TBC1D10C SEPTIN9 FIBP DYNLRB1 BIN1 IFI27 PSMB9 NCAPG LGALS3BP WDR76 HNRNPUL1 YWHAB ILKAP TERF2IP PCNT TAB2 TGFBR2 VRK1 DSCC1 TBC1D10B CCDC88B CSK HMGB2 CXCR6 PUS7 CTBP2 ANXA5 ARPC1B RASA1 DSC2 NCAPG2 PRKCB GPNMB DSE CEP89 EGLN3 CIC KAZN KLRD1 DEPDC1B SEMA4B LAIR1 NUP50 PER3 SNAP47 KLRK1 DDR1 IQGAP2 SARNP SCML4 CCNI PRXL2A BRCA1 CTNNA1 CAND1 IPCEF1 KIF20A NUDT21 HNRNPM HNRNPLL GZMA FUS PTTG1 C18orf54 CENPO SRCAP NIBAN1 MBNL1 DDX50 PPP1R13L EED ABL2 HDAC6 SLC6A8 CCDC18 TMEM250 DAZAP1 KLF3 SLC37A4 MICB CHD4 PPP6R3 CDK2 POC5 ACTR1A ARID2 CD28 FNDC3B TTK NEK7 SUGP2 EMC9 SYNE3 SYK S100A16 SKA2 RFLNB APOBEC3C CALM1 TP53 IL21R MRTFA KMT5A MFNG EZH2 S100A2 PLK1 ELP5 NUF2 BCL6 NPAT RAB34 SMTN CBX6 MRFAP1L1 SHCBP1 TCF4 DLG5 ASPM ATL3 NDUFB11 TYK2 STT3A PSD4 POLD1 SUSD3 AGFG2 DYNC2I2 METTL9 SFI1 IRF6 DCXR SLC2A1 FOXM1 BCOR RHOA ABCA1 CLN6 SPATA13 JAML CENPT ZWILCH POLR1E HSD17B10 VPS26B TOR1A SPINT1 POLA2 DONSON BCL2L12 PLCG1 AP2A1 RECQL4 LUC7L2 GLYCTK NMI NEMP1 EXOSC9 CDCP1 KMT2A EPS8L2 SLC2A4RG RGS3 MAST2 ETV1 FAM3C LIG1 SUV39H2 ZAP70 RAB27A TRIR RUFY3 PHF12 ACTR2 PSMC5 POLR2G

Column: 41598_2025_89760_MOESM4_ESM.xlsx-NK-gene
Genes (1689): CD47 PPP2R2A ABHD2 VARS1 DVL3 RIPOR2 MAFG SYTL2 ATP6V0D1 ACP2 SESN1 MTCL2 PHC2 ARHGAP18 DDX17 ITGB5 NR4A1 FMNL1 ZBTB7B ADGRE5 OTUD1 NUMB AGAP2 EXOSC4 JAK3 PARP8 PFKP CPPED1 SELL CLDN7 CD68 TBC1D8 PPP1R37 ARID5A CELF2 CREM EPHX1 PLCXD1 MSL2 CYTIP MAN2B1 IRF2BPL EGFR GATAD2A PLAU PTPRA PTPRS QSOX1 SP100 PPP2R5C CD7 ADK MYOF CDK2AP1 ZC3H12D CRIP1 TMEM63B STAT2 ABCG1 RCOR1 BCL9L SIRAL2 ADAP1 RMND5B HELLS USP34 IP6K2 CCND2 TNRC6C GPR65 TMBIM1 DUSP2 KLHL21 COLGALT1 ADGRG1 ITGB4 FARP2 SYTL3 GPX4 SLA FRMD4B ARHGAP4 YEATS2 BCKDK CAPRIN2 RIN3 ICAM2 CLDN1 SNX9 PDIA6 BLCAP PRKACB DNAJC5 PTGER2 TNFRSF21 UBASH3B NCR3 CEP85 BIN1 TACC3 LONP1 TLE4 CPEB4 MT1X IFITM1 CRTAP SPINT2 SELENON KAZN ID3 CORO1B TPD52L2 DOCK11 STK38L ATP6AP1 SGTA PTPRC RRAS2 WARS1 EIF4A3 EGLN3 RBM38 CSAD AGRN CEP78 ATP1B3 DENND2D SH3BP1 ATP2C1 NCALD CYTH4 PSMD3 BAIAP2L1 SEPTIN8 AKR1A1 ENTPD1 FURIN FAT1 AXIN1 CD37 TNS3 GPRIN3 MT-ND1 CTNNBIP1 AAMP POLA1 AKT3 ZNF609 MT-ND6 S100A11 RELT SHB NDUFB5 SPTSSA ARHGEF1 PITPNM2 SREBF2 ACP5 TNFRSF25 LFNG LDAF1 CBLB HOMER3 FABP5 KAT6B MTLN SLFN12L YWHAE TAF7 GAB3 MYBBP1A HK2 MAT2A GK5 PLXNB1 MFSD12 NFATC2 TGIF1 TXK WLS DUSP16 TRIP6 ARRB1 S100A6 B3GNT7 BAIAP2 ANKLE2 ULK1 ITPKC DNAJA4 KLRC1 LRP1 OAS3 ABL2 NSFL1C RTN4 BLVRB ARHGDIB INPP5F BICD2 PSAP SPATS2 GIMAP4 SLFN5 SNRPC S100A14 DUSP1 YPEL1 KRT17 SMURF2 ABCA1 RPP30 SKAP1 ZNF385A CYFIP2 KMT2E IL21R MICALL2 MIMS1 HSPB1 CENPW NSD2 LASP1 MAPK1 SYNGR2 YPEL5 SLC5A3 GNPTAB TGOLN2 RUFY3 ESD TACSTD2 SORBS3 OAZ2 CIITA OSTF1 HPS5 RNF166 APOL6 ADD3 AHCY NKIRAS2 NUDC RASGRP1 KDM4C TRAF5 PPARD PLD3 SLC3A2 PTGES2 ROCK1 NCOR1 PTPN6 CD24 ZNF800 SPARC PCGF5 SEC11C SEMA3F CARMIL2 ZC3HAV1 RASSF5 CCL3 CDKN2A MUC1 CPNE1 STAT4 SOD2 GPR174 TMEM106C XCL2 LRRK1 SCD BHLHE40 SLC25A25 KIF1C RNPEPL1 CFLAR TRAF3IP3 KLRF1 PHTF2 MYO6 CD109 DSP SACM1L BIRC2 XPR1 GZMK RASGRP2 ATP8B4 CTPS1 BAG1 IL32 PRDX2 EHD1 COL1A1 GNS ATP1B1 JAZF1 ARL6IP1 MCM5 USP28 DOCK1 MAST3 LAT2 ARHGEF10L LRRC59 CCDC88B CSF2RB IKZF1 ZNF644 SREBF1 RUNX1 EIF4EBP1 EXT1 EIF6 MROH1 ATG3 IL6R SIPA1 SLC43A3 MICOS10 DDX39A SORL1 SUN2 CAPG COX6A1 ARLN SLC38A1 DNM2 KRT6A JADE1 PNKD ADAM15 AP1B1 BOP1 LAMA5 DDR1 RAC2 LPAR6 MIF YOD1 SMAD7 DEK SACK1H TP63 RIOK3 NDUFC1 PRF1 PIP5K1A IL7R CD84 CKLF PDE4A GRK3 GSE1 CHCHD10 PDE3B EBNA1BP2 SLC39A10 POLR1D UGCG TSEN54 SNX2 KLF4 LTBP3 PRKCB TAX1BP3 PEA15 NAGA ISG20 RRBP1 CEMIP2 MMP14 TSPAN3 ADAM8 NBEAL2 MGST3 IL12RB2 EOMES PPP4R1 GNA15 CD52 NME1 SFN APOE VAPA MYADM CIMAP1B ARHGAP26 ZNF827 TPST2 AKAP13 SWAP70 ALDH2 NCKIPSD NAB1 PFDN2 KRT19 GZMH YBX3 GAA SPATA13 RGS12 FGL2 PRMT2 PLEKHM2 PLCB3 ACOX1 TUBA1C SERPINB13 POLE4 MYO1D ADPRS AGPAT4 ITGAL METRNL TTLL5 APBA2 ITGA6 NIT1 DCTN2 CYB5R3 TACC1 ABCE1 RALB SH2D2A PDE4D GM2A GLCCI1 CDKN1A SLC2A3 PIK3CG FCER1G NCKAP1 NT5DC2 ICAM3 CHIC2 SCPEP1 CHST11 NOTCH1 FXYD3 RASA2 LEPROTL1 PIK3R2 MEX3C EGLN1 STK39 NAMPT TCF3 PIP4K2A FCRL6 WSB2 PAK1 LGALS3 NEMP1 BRD10 CSNK1E WAS ALOX5 MARCKSL1 RORA SH3GLB2 CD300A NDST1 SOX4 SLC39A1 TOB1 TCF7 ASTL SLC25A37 CCDC88C CDC42SE1 PLOD3 HSPG2 PKN1 PLA2G4B AUTS2 MYBL1 TRPV2 ERMP1 CD14 ITGA3 ACTN1 DDIT4 PALM2AKAP2 RAB10 PDK1 PPP1R12B PPM1A ACAP1 NDRG1 ATP2A3 FLNA KDM2A TRIOBP RASAL3 OXNAD1 ZYG11B UBE2E2 MXI1 NR4A2 SIL1 POLE KCNN4 PSMB2 SGK1 LCP2 UTRN S1PR5 BLZF1 SRGN LAMB3 CTSH BTG2 ARHGEF3 ARID5B GIMAP2 EPC1 PTTG1 DOCK8 CD55 GSAP KIF13A TALDO1 MCTP2 HNRNPA0 CSK CDCP1 HEXB NFATC3 ELF3 CCND3 TNIK TRAF7 DESI1 PCNX1 SPN SNRK PPP1R13L CD96 P4HA2 ATM GSTO1 TSC22D4 KDSR ACACA SVBP TCF19 CSRP1 RUSC1 STX7 ATP8A1 PIM2 CDC42SE2 RHCG CXCR4 VASH1 DOCK10 SBNO2 SH2D1A IL20RB AP2S1 VAMP2 UBXN6 CSTB NCAPH2 GAS6 SFMBT2 CHST12 SPOCK2 MAPRE2 FANCA HSD17B4 PRXL2A SYTL1 KLRG1 NDUFB9 SUN1 NECTIN2 IMPA2 HCFC1R1 CCSER2 CD82 CTNND1 GIMAP6 MCUR1 CLEC2B ZBP1 TBKBP1 SLC15A3 HES4 MLLT6 ITK SEMA4D RAB37 LMNB1 ADCY7 GFI1 PRR5 SHC1 ARHGAP30 CLSTN1 DHCR24 NAV1 CCDC88A CORO1A KLRK1 ICMT SELPLG PAG1 SNX3 HP1BP3 BTG1 PLEKHA2 SATB1 KCTD3 APOBEC3D LPIN2 CNPY3 TNFRSF18 ACSL4 PIK3IP1 IVNS1ABP MAP3K13 CDK9 ANKRD13D KCNK6 LNPEP PTPRF ARID4B BASP1 SEMA4A RGS10 UBC SEMA4B LCK TMC6 MAFF GNG2 CXCL16 RBM47 CST7 SH3PXD2B CBX5 STK17B DSC3 ABCA2 SH3PXD2A KAT2B TAMALIN RSRP1 APOBR MSN CD3D PCSK7 TMSB10 MBNL1 LCP1 TBX21 PLA2G6 ATP6V1B2 STK10 GPR68 PIK3CD PLXDC2 FMNL2 KLRB1 STAU2 DST KRT5 SERPINB8 TBC1D4 S100A8 AKIRIN2 GSTP1 OASL ITGAM NOL4L SLC44A2 CCDC50 FCGR3A GFOD1 BRI3BP MGST2 DYRK2 CEP128 NR4A3 CDK17 UNC13D RNF144B TLE1 LIMA1 CD276 ERBIN PSD4 TSPAN32 CLK1 APLP2 FGD2 TMPO KIF22 AGPAT3 HAUS5 VEGFA LDLR PMM1 SPP1 ANXA2R SYNE1 MKNK2 LPXN IL2RB PAPSS1 CD3E HCLS1 CENPP SLBP SRSF4 KLRC3 TNRC6B CSRNP1 SAT1 CDC42EP1 GRINA NECTIN1 LAD1 CDH1 MLLT1 MARCKS NCAPG2 DNASE2 ANXA2 MPZL1 CTDP1 TNFRSF10B REXO2 CLASRP ARHGAP15 CYFIP1 EHD4 DGKQ MCM2 KLHDC4 SLAMF6 INF2 GPI NCOR2 SCAMP4 SLA2 GATA3 EPB41 CTDSP1 STK38 TNFSF13 EPN1 TUBB GNL3 GADD45A OTULIN DVL1 DDX5 SLC9A7 ACAP3 PITPNC1 KLF13 DAG1 VPS13C STK4 SNX8 GIMAP7 TOR3A NOP53 HEBP2 ANXA6 ETV6 TGFBR1 PSTPIP1 AKNA DOT1L AKT1S1 MEF2D TBC1D9 FTH1 TAGAP PIK3AP1 EMP3 CSF2RA AMPD3 STX12 ACSS1 CTSW GAS7 CSTA KLHL6 ENO2 CTNNA1 ABCB1 DAAM1 RBM33 SNX5 COMT IQGAP2 CHST2 GNLY MCM3 TMEM14A ADM ACVR1 RTN3 CAPN1 KIFC2 DEF6 PHF12 KHDC4 TAPBP CARD11 IDH1 SH2D1B PXN MXRA7 IRF6 TIMELESS SLC16A7 FCMR IPPK YPEL3 ARPIN SUGP2 NUSAP1 FASLG TNS4 SDC1 CD38 RCSD1 CD9 PAXX ZNF532 PTGFRN ARID3A NLRC5 HMOX1 NIBAN2 HSH2D SAP30 AFDN TYMP RXRA TCIRG1 SPINT1 NAPRT MS4A6A CD48 MTHFD1L MOAP1 BCL2L2 TC2N USP47 SPATS2L TGFBR2 SOCS1 IL16 MACROH2A1 TNFAIP2 MACF1 ABHD15 KCTD12 TCERG1 RREB1 ATP1A1 PREX1 SLC7A1 LGALS9 CMC1 PPP1R15B DPYSL2 TMEM176B WIPF1 HAUS4 BMP2K ALCAM JUP CCDC47 ABI3 CLIP1 IRF8 APOBEC3C DAB2IP CD74 SELENOP TMEM71 SMS CXCR3 RNF19B CDKN2D APOBEC3G ZFYVE28 CLUH PTGDR VAV1 ASAH1 TMEM131L PPP2R5A ADSS2 NEK6 NUPR1 PCMTD1 S1PR1 SSRP1 SEPTIN1 ITPRIPL2 TESPA1 SYNRG FAT2 FCGRT STAT1 TRIR SFI1 EVL KIF21B CKS1B RGS3 UBTD2 PPP3CC PRDX1 SERPINB5 IKZF3 S100A9 HAPSTR1 TFCP2L1 AHR NFE2L1 MCL1 PPP1R16A ADAM19 EHF CCDC124 TGFB1 TSR1 SERPINH1 SEPTIN6 CD247 DOK2 MTHFD1 HCST ID2 SPI1 ARRDC2 PKM MEGF6 CHAF1A IL2RG CXXC1 PLXNA1 CYB5R1 SEM1 TRIB1 IDS IRF1 LTBP4 ADGRG5 IER2 LGALS1 CTTNBP2NL COX8A F11R MAPK13 PYHIN1 KIAA0930 ARHGAP25 MAST4 ADRB2 SH2D3C ALS2CL SNX29 ESYT2 ITPR3 ADAM9 BRD1 NRP1 BICD1 BNIP3L HDLBP ECI1 TRIM29 IL18BP FAM43A NUP155 RNF145 NDUFA13 PRR5L MFN2 N4BP2L2 BTF3L4 CLEC2D SMURF1 RABGAP1L PDXK XYLT1 NDUFS4 RNF141 LMNB2 HDGF MKI67 BPTF PKP1 ZC3H12A UQCC2 SETD3 DAPK3 APP S100A13 BRI3 CTSB CYLD UCP2 AAK1 CYBA EPPK1 SLC66A2 SESN3 PELI1 CEBPG ITGAV ZAP70 LGMN UQCRC1 KLF2 EDEM1 KRT15 APMAP DGKA CCDC69 INAVA VMP1 IL12RB1 MXD4 EIF4G1 LGALS3BP HEG1 PRCP RGS14 GADD45B SHFL EPS8L2 ANKS1A LAPTM4B NUP210 CYRIB DBI TRIM22 PTGER4 LYST CDKN2B NFIC MAF AK1 GLIPR2 LIMD1 CEP170B ATP6V1F LY9 SEPTIN9 CXXC5 TYMS SH3TC1 ADIPOR1 AP2M1 DENND4C PRKCQ SLC38A7 PILRB DSG3 MCM7 CDK2 FLI1 SNX20 TRIB2 ZBTB17 PRKD2 NADK RAC1 LIMK2 NLRC3 PISD SLC2A1 PLAUR EIF4E3 RHOF TXNDC5 JPT2 RAB8B PARP9 RUNX3 PICALM DAPP1 NFKB1 ARHGAP45 YBX1 ST14 MYO1C DSC2 TLN1 CTSZ NPTN APOBEC3F GRK2 PARP15 USP20 PDZD4 MTUS1 YWHAG EFNA1 DRAP1 ZFP36 MATK MAFB AQP3 PLCH2 BAG3 VPS37B MRC2 MINK1 CIRBP STIM1 FEM1C IFNGR2 HIVEP3 BTN3A1 GCLC TLE5 SNTB1 WDR6 ZNF92 ITGA4 CD6 POLD2 YWHAH GMNN STT3B TSPO MYLIP DIP2A DHRS7 ERRFI1 KLRD1 RAB29 SLC43A2 IMPDH2 SLC6A8 AREG PRKCD HAVCR2 FOSL2 RAB34 KRT8 PUS7 FASN B2M NRBP2 GDI2 CCL4 PGGHG HEBP1 GBP2 EPAS1 NRP2 TSC22D3 LITAF PCMTD2 JCHAIN SSH2 EMP2 HELZ PPM1F RAPGEF6 CD226 LIMK1 PSME1 LMNA PTMS COL7A1 PER3 ZNF493 CREG1 ZNF706 SGPL1 KRT16 JUND NOP16 CA2 NSMCE3 TUFT1 KYNU PLEKHG5 CHD2 MYO1G MTCH1 NET1 DHRS3 FANCI CD40 TUBB6 DUSP7 ATP10A DOCK2 SP110 CARM1 PSMC3 GZMM PNRC1 GRK6 CDC42BPB TTYH3 PDE7A PERP CNOT6L ZBTB44 FYN FGR HNRNPLL CABIN1 ZNF331 FAM117A ZSWIM6 PDCD4 NANS S1PR4 FCHO2 ORAI1 FGD3 SIDT1 PTPN12 SCO2 SCML4 SERINC2 NOTCH3 MIDN LYZ DPEP2 GLYCTK MOB3A TRAF4 ZNF276 SKIL CLN6 LPGAT1 KDM3A TFRC PPA1 UBXN11 MAP2K2 PLAAT4 STK26 KIAA1217 PDLIM5 IGFBP4 FGD4 S100A2 VEGFB GPNMB PGRMC1 PPP6R1 SF3B6 MFSD1 CLSTN3 GZMA FCRL3 SMAP2 BRD2 DENND4A TRAPPC10 GPC1 LRIG1 SQOR MIB2 FGFBP2 CLDND1 ETS1 TXNRD1 NCOA1 JADE2 MBP MAL2 DGKD HMGB2 CNN3 LAMP2 GMFG KDM6B GNB4 PPP1R18 C1QB GGA2 PSMB9 PCBD1 ATP5MC3 IRAK4 TNFAIP3 PMVK KNTC1 PDLIM7 PLOD1 SERINC5 RASSF1 MFNG NCR1 CYBB AGTPBP1 IL13RA1 MAP3K6 IL18RAP CD69 GNL2 ZFYVE21 PHPT1 SLC25A45 HERPUD2 ITPKB EFHD2 NUDT1 CORO1C AKAP17A JAK1 TMC8 NCAM1 KDM5A CD44 NPC2 ITPRID2 TBCD FLII CPD MBOAT7 GTPBP2 RASA3 SLC20A2 CST3 SLC44A1 CD151 ARHGAP9 C11orf21 GIPC1 ACSL1 STK24 BTN3A3 FUCA1 CEBPB LIMD2 TES TRANK1 CD4 IL18R1 MCM4 LZTS2 CLIC3 JMJD6 DBNDD2 KRT13 TPM2 MYO1F RIPOR1 ACADVL PFN1 S100A10 ZBTB16 C1orf21 ATP6V1A ATP2A2 KLF5 CREBBP ZNF683 LTBR TGFBR3 HOPX ASPH TXNDC17 PPRC1 RNF125 ITGAX KRT10 THBD DDX6 LPIN1 TTLL12 PPFIBP1 ZBTB4 TFG C16orf54 STK17A ITGB2 PIK3R1 OBSCN STX3 CNOT12 PARVG RAB31 ABCC5 GRN NUB1 FAM107B EMP1 GMPPB CDR2 ADD1 MARCHF5 SAMD3 ITGA2 ANKRD44 SDC4 PLEC ELF1 HIPK1 OGA RNH1 OSBPL5 LBH KCNAB2 TMEM165 PLCL2 RNF13 PPP1R12A P4HA1 RNF130 TRABD HELB RNF213 AOAH TXNIP MYO1E MDK LIG1 XBP1 REL CDC25B PLAC8 TECR STMN1 MCOLN1 LAPTM4A PLCB2 FSCN1 LSP1 NLRP1 TPM4 GIMAP1 SUMO3 PTPN7 GBP5 PTK2 NHERF1 UBB EEF2K SOCS3 ATP6V0B CASP8 CELSR1 CD99 FAM78A CKAP4 CSNK1A1 S100A16 HMG20B ANAPC11 SPON2 IFI30 RESF1 RNASET2 PGD PLCG2 MT-ND4L CCL5 PCNA NFKBIA SASH3 CLEC7A DGKZ CYTH2 H1-0 PLBD2 CALM1 LPCAT1 CALU RASSF2 ZFP36L2 IL27RA CD244 PTK2B MGAT4A RASGEF1B GMIP CLIC4 ETS2 DENND1C DUSP23 CD53 P4HB TIMM13 RAB11FIP4 GSN ZEB2 HSPA1A PLD2 RBL2 ABCC1 PTPN22 ID1 EMB DUSP10 CHMP4B NEDD4L ERN1 INPP4A S100PBP FOXN3 IFFO2 VAT1 TRPS1 RAB13 HIPK2 HES1 PLIN3 CYTH1 GYPC FTL STOM PLXNB2 CTTN DSE MYC PTPN4 IDH3A DIAPH1 PLK3 CLTB ZBTB10 FAM162A TXLNA KLF12 CDC42EP3 SNTB2 SLC29A1 SAMD9 ANXA5 NARS1 RRP1 IFI6 GZMB TNFSF14 TBC1D10C HRAS MBD2 TTF2 TENT5C ATF5 SLC16A1 FLNB PTPRJ NFX1 TPD52 SRC IL10RA NCBP2 PRDX4 TCF4 ARAP2 SIGIRR TOMM20 CEP85L CASP4 NPEPPS TMX4 LAP3 DGKH LRRC8B C6orf132 SMC4 IFRD2 C1QA CYB561A3 KIF1B B4GALT1 SLAMF7 CTSL KRT14 DENND11 NENF GIMAP5 SLC15A4 PRKCH NHSL3 BTN3A2 PTPRK SERPING1 MYO19 AGPAT2 ERO1A TOM1 IFI27 OS9 VDAC2 ING5 PRKAR1A MX1 TBC1D31 NCF4 RIN2 SOCS6 PACS1 INPP5D APBB1IP PNPLA2 PPIF IKZF2 CDKN1B ESYT1 GLUL ST6GALNAC6 TGFBI ITCH HSPA8 FOSB DUSP3 RAB27A OGT RNF44 NECTIN4 SVIL FLCN BIN2 INCENP LY6E IL1RN MT-CYB TRIP10 LRRC8A SELENOS P2RY8 PIK3R5 ST3GAL1 GRSF1 PPP1R16B STN1 CENPM EPHA2 SH3BP5 ACOT9 LRRFIP2 PPT1 CMTM3 IFITM2 ITGB7 FCHO1 SCARB2 LLGL2 INTS6 SHTN1 CD2 IPCEF1 MAPK6 ARPC1A ACAA2 TSPOAP1 KHSRP EPHA4 TUBA4A ENO1 ARL4C SMC6 ZBTB1 MAP3K8 CRACR2A C1QC RRM1 ARHGEF6 AEN PRPS2 PACSIN2 NKG7 SMARCA2 WDR45B TIMP2 ATN1 SKI PLEKHF1 JAG1 FXYD5 KLRC4 GPSM3
